Paper: PMC9557126
Source: Rummagene, which extracts columns of genes from supplementary tables. Genes are given as human symbols even where the study used another organism, and not in the table's order.

Column: Table2.XLSX-Sheet1-Gene
Caption: Click here for additional data file
Genes (52): AIM2, BAK1, BAX, CASP1, CASP3, CASP4, CASP5, CASP6, CASP8, CASP9, CHMP2A, CHMP2B, CHMP3, CHMP4A, CHMP4B, CHMP4C, CHMP6, CHMP7, CYCS, ELANE, GPX4, GSDMA, GSDMB, GSDMC, GSDMD, GSDME, GZMA, GZMB, HMGB1, IL18, IL1A, IL1B, IL6, IRF1, IRF2, NLRC4, NLRP1, NLRP2, NLRP3, NLRP6, NLRP7, NOD1, NOD2, PJVK, PLCG1, PRKACA, PYCARD, SCAF11, TIRAP, TNF, TP53, TP63

Column: Table3.XLSX-Sheet1-ID
Caption: Click here for additional data file
Genes (42): AIM2, BAK1, BAX, CASP1, CASP4, CASP5, CASP6, CASP8, CASP9, CHMP2B, CHMP4B, CHMP4C, CHMP6, CHMP7, CYCS, ELANE, GPX4, GSDMB, GSDMC, GZMA, GZMB, HMGB1, IL18, IL1A, IL1B, IL6, IRF1, IRF2, NLRC4, NLRP1, NLRP3, NLRP6, NLRP7, NOD1, NOD2, PLCG1, PYCARD, SCAF11, TIRAP, TNF, TP53, TP63
